Paper: PMC10023335
Source: Rummagene, which extracts columns of genes from supplementary tables. Genes are given as human symbols even where the study used another organism, and not in the table's order.

Column: v1.xml-Table_1-Gene
Genes (24): SPP1, TLR6, CCL2, IL18, TLR10, IL17C, CD68, SOCS3, TLR5, SPI1, IRF5, TLR1, TREM2, CEBPA, CBFB, CSF1R, TGFB2, TGFB1, TYROBP, RUNX1, FCGR1A, IL10, TGFB3, IL17B
